Gene lists read by software from the paper's tables and supplementary files (Rummagene). Names were converted to human gene symbols, whatever the organism studied; row order is not kept.

Genes (393): ABHD16A ACOT13 ACTR2 ADM ADRB2 AGL AGMAT AIFM1 AIM2 AKT1 ANKRD13A ANXA3 AOAH APOL3 AQP9 AREG ARF6 ASAP2 ASGR2 ATG3 ATP1B3 ATP5F1A ATP5F1B ATP5MC1 ATP5MC2 ATP5MF ATP5MJ ATP5PB ATP5PD ATP6V0A1 ATP6V0C ATP6V0E1 ATP6V1E2 ATP6V1F BATF2 BCL11A BCL2 BCL6 BCLAF1 BIRC3 BLK BLVRB BNIP3 BNIP3L BPI BRSK1 BTG1 C1QA C1QB C1QC C2 C3AR1 C5AR1 CALCOCO2 CAPG CAPS CASP4 CASP8AP2 CCL2 CCL23 CCL7 CCR1 CCR2 CCR7 CCRL2 CD163 CD19 CD22 CD274 CD28 CD300C CD38 CD40 CD72 CD74 CD79A CDC42 CDS2 CEBPB CEBPD CEBPE CFB CFL1 CFLAR CHI3L2 CLEC1A CLU CNST COX15 COX4I1 COX5B COX6A2 COX8A COXFA4 CREB5 CRK CRTAM CSE1L CSF3R CTSB CTSG CUL4A CX3CR1 CXCL1 CXCL10 CXCL2 CXCL3 CXCL8 CXCR4 CXCR5 DAPP1 DBI DDIAS DEFA1 DEFA3 DEFA4 DEPDC5 DHRS9 DMXL2 DNAJB6 DNASE1L3 DNM2 DYRK2 DYSF E2F5 EBF1 EFR3A EIF2AK3 EIF4E3 EPB41L3 EPG5 ERCC5 ETS2 F13A1 F2R FAIM FASLG FCGBP FCGR1A FCGR2A FCGR2B FCGR3A FCRL3 FCRLA FKBP15 FPR1 GAB2 GADD45G GBP1 GBP2 GBP4 GBP5 GET3 GLA GLRX GSTK1 GZMA H2AC18 HAMP HLA-F HSPA9 IFI16 IFI27 IFI44 IFI6 IFIH1 IFIT2 IFIT3 IFIT5 IFITM1 IFITM3 IGSF1 IL15RA IL1A IL22RA1 IL5RA IMPA2 INPP5D IRAK3 IRF7 IRS2 ISG15 JADE1 JADE2 JPT1 KIAA2013 KLF2 KLRG1 KPNB1 LACTB LARGE1 LAT LCN2 LILRA1 LILRA2 LILRB3 LILRB4 LILRB5 LIMK1 LMNB1 LPAR6 LTB4R LTF LY6G6D LYSMD2 MAGEA12 MAGEH1 MALT1 MAP4K4 MAPK1 MARCKS MBOAT2 MCL1 MEFV MICU1 MMP25 MMP9 MPO MPV17 MRPL44 MS4A1 MS4A6A MTHFD2 MTR MYD88 MYO10 MYOF NAMPT NAT1 NCF1 NCF2 NCF4 NDST1 NDUFA11 NDUFA13 NDUFA2 NDUFA8 NDUFA9 NDUFAB1 NDUFB10 NDUFB11 NDUFB8 NDUFB9 NDUFS6 NDUFV2 NDUFV3 NFKBIB NLRC5 NOP10 NPC2 NPIPB15 NPM1 NUP62 OAS1 OAS2 OASL OSBP2 PAK1 PARK7 PAX5 PDCD1LG2 PDCL3 PDE7A PERP PFKFB3 PIGU PIK3CA PIM1 PIP5K1A PLA2G4A PLCG1 PLD1 PLD4 POLB POMP PPP1R3D PRCP PRKACB PRKCA PSMA4 PSMB10 PSMB3 PSTPIP1 PTPRC PTPRE PXN PYGL RAB13 RAB32 RAB33A RAB5IF RABEP1 RAC1 RAD21 RAF1 RALGPS1 RBCK1 RBMS1 RGS2 RIGI RIN3 RNASE3 RNASEL RNF213 RYK S100A8 S100A9 SAT1 SEC14L1 SEC23B SELP SEPTIN1 SEPTIN4 SERPINA1 SERPING1 SH2D1A SIAH1 SIRPA SIRT1 SLAMF7 SLC11A1 SLC16A6 SLC25A37 SLC2A3 SLC7A6 SMIM14 SOCS1 SOCS3 SON SPHK1 SPIB SRC STAB1 STAT1 STAT2 STAT5A STK26 STX16 TALDO1 TAP1 TAP2 TAPBP TCIRG1 TCN2 TEX264 TFF2 TIFA TIMP2 TK1 TLR2 TLR4 TLR5 TLR6 TLR7 TLR8 TMC6 TMEM51 TMEM8B TNFAIP2 TNFRSF14 TNFSF13B TNNT1 TNS1 TPM1 TRAF5 TRAFD1 TRIB1 TRIB2 TRIM21 TRIM22 TRIM5 TYMP TYMS TYROBP UBE2L6 UQCR10 UQCR11 UQCRC1 USP15 USP47 VAV1 VCAN VCPIP1 VPREB3 WARS1 WDR33 WRN WSB2 ZFAND6 ZKSCAN1 ZMYND15 ZNF264 ZNF274
Column: pone.0073230.s001.xls-suppl_table_1-official_gene_name
Caption: Genes (both formal gene names according to genecards.org and alternative names as specified in **Table S1**)  All genes identified by the 8 independent global genome-wide gene expression analyses. Genes names are the official gene names according to gene cards (www.genecards.org) and alternative names are given in the second column. Manuscript numbers refer to Table 2. Classification into modules, functional groups according to Ingenuity and GSEA was performed according to Tables 3 & 4.(XLS)  Click here for additional data file

Genes (26): CASP1 CASP5 CCL2 CCL3 CCL7 CD40 CD83 CSF2 CXCL3 CXCL8 FCGR2B GRB2 ICAM1 IL10 IL18 IL1B IL6 IRAK1 ITGA5 ITGAX ITGB1 JAK2 LAT2 MYD88 NOD2 SIGIRR
Column: pone.0073230.pdf-4-Unnamed_0

Paper: PMC3774688
